Paper: PMC11723652
Gene lists read by software from the paper's tables and supplementary files (Rummagene). Names were converted to human gene symbols, whatever the organism studied; row order is not kept.

Column: aging-16-206184-s003.xls-Supplementary_Table_2-Unnamed_2
Genes (307): ANAPC2, RNF175, RAP1GAP, GIMAP4, RAB1A, MST1, LTB, LMTK3, GJB5, C2CD4A, SEMA4B, TP53INP1, TIPE3, VOPP1, IER3, NCAM2, TRAIP, CACNA1E, CAVIN2, AQP5, GLT1D1, AFF4, ZNF621, ERC2, TBX15, TMEM181, LIMD2, RBP1, EXT1, LYPLA2, GPRC5B, ACTN2, SGMS1, DRC7, VANGL1, GLUL, CLEC3B, MTSS2, GAS7, IFIT2, GJA5, H1-5, COL22A1, SRSF7, LHX1, RYBP, DLGAP2, HSPB6, KANK1, GRIK4, LRP5, CTSF, SLC35F3, CYB561, TIFA, PYY, MIDEAS, CACNB2, TAFA3, SLC6A2, LOXL2, CASS4, PTPRN2, CIDEA, ELP6, VAV2, CD8A, DOCK4, CUL1, SVIL, FZD9, SLC25A2, CACNA1H, TMEM263, UCK1, NT5DC2, NPR3, VWF, KLK13, SCN4B, DDX24, CALB1, CEBPD, HS3ST2, TMEM175, INPP5A, RNF157, EPN2, PCSK6, ARL8B, ADAMTS15, NRTN, ISM2, HS3ST3B1, FBXL22, SLC60A1, CELSR3, RBMS1, TAC1, SAP30BP, ZNF454, PEBP4, RIPOR3, DRAXIN, LHX4, SORCS2, ROR2, CST11, CTPS1, FBLN1, ELK3, PCDHGA1, SRMS, C1orf198, KCNQ1, HOXC13, CCNE1, LRPAP1, RASSF2, NMRK2, EVI5L, LRRC74A, SEMA4C, CAMKV, SLC13A5, WIPF1, DLX2, FES, KCNQ3, INPP5D, GFI1, SERPINB1, FKBP4, TMEM233, CSRP1, PPL, ITGA8, VAX1, INSC, CXCR5, ASGR1, CPA6, FKBP5, FYN, FAM133B, BMP7, LAYN, TRRAP, WNT4, EIF3M, TNS1, DKK3, BARHL2, STX11, TRIM42, SDK2, GPR19, EGFL7, CMAS, PSRC1, TNFRSF1B, COG2, ESR2, NEURL3, FAT4, AARS2, TIPE1, PTMA, CPLX1, KIAA1217, KIAA0040, SH3PXD2A, HMX2, PARP15, ARHGEF4, SYNGR3, COX6C, SALL3, VHL, RLN2, ERICH6B, EHBP1L1, DEXI, SCN5A, SDC4, MNX1, LRRC3B, ERICH1, CYS1, SORT1, CASZ1, SLC25A23, DLGAP4, CHCHD5, ZIC2, MGST1, MYO15A, PCDHB15, CCDC97, CCNP, KCNK2, SLIT1, SEZ6, HTR6, COPS9, TSPAN14, HOXD1, ZNF75A, DUSP1, TSPAN9, TRAK1, CENPV, FOXI2, CACNG7, TUBB, GSG1L, CLPSL1, CUL9, ARHGEF10, SNX18, MICB, RCCD1, PTPRO, PTGER3, GAK, PHACTR1, PARVB, UBQLN4, GNG4, CADPS, HOXB8, PAQR9, ZFPM1, SPTBN4, EFNA3, RRAGD, CKLF, KCTD11, IGSF21, SERPINA1, GALR3, TPD52L1, KRT83, STX1B, PLCXD3, ARID3A, PLEKHG4B, SESN2, BMI1, TK2, SLC66A2, TMEM98, CCDC134, CUX2, SOX1, DGKZ, ANKRD13B, AVPR1A, ECE1, LDLRAP1, PAX4, PIANP, RAP1GAP2, CCND1, CD226, PTH2, TPTE, TEDC1, RTN4RL1, PRKG1, NOM1, GATA4, GLO1, LCE1F, TRIO, TRIM59, GP5, CAMTA1, HOXC10, EPS8L2, MAFK, C1QC, PDX1, SOD3, ACOT2, ZAR1, FNBP1, PRKCH, TNFRSF10A, CTDSP2, DNASE1, MAP4K2, EFEMP2, CCRL2, GJD3, NXPH1, ABCG1, DMRT3, TP53INP2, KCNAB2, AFF1, ATP8A2, SHISA9, YPEL4, HIVEP3, WWP2, ZNF598

Column: aging-16-206184-s003.xls-Supplementary_Table_3-Unnamed_2
Genes (417): EIF3M, HIVEP2, MEIS3, TPD52L1, EPS8L2, HOXD11, TRNP1, LIPG, NT5DC2, MAP4K2, IL1R2, CDK4, NRTN, LMTK3, ARID3A, SEMA4B, ZKSCAN7, C1orf198, NUMA1, DMAC2, INPP5D, CLIC6, NXPH1, ABCG1, TMEM200B, C2CD4A, B3GALNT1, TUBB, F2RL1, NOM1, GSTP1, GDNF, PARP15, CACNA1I, PRKG1, SLIT1, GAL3ST4, FNBP1, KCNAB2, TTC39B, GLT1D1, LINGO3, NKAIN4, VGLL2, SYNGR3, CAVIN2, RHEBL1, APRT, CELSR3, IGFBP7, COX6C, CHD5, AVPR1B, ISM1, GUCA2B, PICALM, ZNF454, GNG4, NAGA, TPK1, CCNY, IL17RD, ADAMDEC1, RASSF2, CASZ1, CALB1, SH3PXD2A, SHISA9, TIPE3, RTN4RL1, COG2, CCDC134, NEUROG1, GHDC, VAV2, CCNE1, RBM47, STX11, TMPRSS2, ACSS1, ROR2, CD74, KCNN3, GPRC5B, MROH9, RBMS1, DLGAP2, TMEM181, STX1B, PTHLH, DRD4, DKK3, ADRA2A, CACNB2, FZD9, GSC, COPS9, HTR7, LAMC1, ERO1A, VHL, IGSF11, SPTBN4, ANKRD23, TBL2, QSER1, PAX4, AGBL4, GAK, BCAT2, RAP1GAP2, CADPS, EIF3D, KLK13, PTMA, CCND1, TMEM263, ITGA2B, MAFK, RBFOX1, PIK3R5, BID, ACBD4, MBOAT1, ABCA1, TRIM59, NPR1, RASSF1, CUL9, DRC7, HOXB8, MPG, ZNF75A, ARL6IP5, AFF4, ATP8A2, RASAL1, GATA2, PARVB, IFIT2, LYPLA2, TMEM52B, POLR3E, ETF1, ACTN2, OLFML2A, TIFA, KRT77, IGSF21, DOCK4, HMHB1, PLXNA4, ZFP64, LAYN, SYT7, SOX13, CNPY1, SRMS, BLTP3A, FSTL4, VANGL1, TK2, ZFP69, GLUL, KCTD11, H1-5, PALLD, GLO1, NHSL1, CACNA1E, VAX1, ELP6, ZNF470, KCNK13, TSPAN18, SALL3, LDLRAP1, LRIF1, LRP5, ODAD2, ERC2, GALR3, ANAPC2, EXT1, LAT2, ARHGEF4, IL17C, VOPP1, TAC1, MEF2A, PTPRH, KCNK12, TMEM175, CD8A, ZNF438, SPG11, GPR19, ZNF598, GABRA5, MYO15A, FAT4, PHACTR2, SYK, TSHR, SLC25A23, MYL2, LCE6A, DLK2, GADL1, PLSCR2, NMRK2, PIANP, AQP5, LHX4, SORT1, CHCHD5, SIX2, CAMTA1, ZFPM1, DNASE1L3, DDX24, TNFRSF10A, CACNA2D3, DYNC2I1, ADAMTS15, AJM1, PBX4, IGFBP3, ZNF621, ADRB1, TP53INP2, LRPAP1, RNF212, ERICH6B, GATA4, BARHL2, CADM3, CSRP1, RABL6, HSPB6, SEMA4C, ZAR1, LIPE, ITGA8, GRIK4, RPRD1A, MSH5, GSG1L, PSEN2, HES2, ELOVL5, LRRC74A, SNX18, ISM2, HOXA6, MLX, CTDSP2, CPT1A, EPN2, CEBPD, IL17RA, GPR37, CYB561, BCR, VIPR2, PTPRO, SYCP2, SESN2, NCAM2, PRDM2, HOXC13, FYN, PPP1R13L, DLX2, SPOP, TP53INP1, BMP7, KCNK2, SLC25A15, SLFNL1, TTLL4, HCST, MOB3A, SHOX2, SRRM3, CPLX4, AFF1, CIDEA, CCDC102A, HOXA7, TBCD, HS3ST2, TBX15, SVIL, TNFSF9, LHX1, GRIN2D, MNX1, PYY, CACNG7, ULBP1, MST1, PDX1, AFAP1L2, SAXO1, CD226, UBQLN4, SRSF7, ZFP36L2, BAMBI, RASA3, DEXI, AVPR1A, CST11, CLEC4G, MGMT, TRAIP, SLC60A1, CEP170B, SLC35F3, SIM1, CPA6, FKBP4, CACNA1C, SRA1, IRX1, PCDHGA1, TMEM101, F2R, FBXL22, SNX2, CTPS1, TMEM102, WNT4, RRP12, MICB, TFAP2A, SOX1, TSPAN14, CLPSL1, COL22A1, FBLN1, PPL, EVI5L, PTPRN2, SERPINB1, PALM, INSC, CCK, TLX2, GFI1, ESPN, CNTNAP2, PRKACA, NMRAL1, KCNQ1, STX8, EFEMP2, PSRC1, ASGR1, CPS1, DUSP1, LCE1F, SPSB4, CCDC74A, UBASH3B, FAM133B, KIF19, TRIM42, MTSS2, WWP2, ZNF114, CYS1, ARHGAP44, KCNQ3, BMI1, TMEM217, HOXC11, CCRL2, KCNG1, MCF2L, ZMIZ1, ZDBF2, C1QC, SRGAP1, YIPF4, RIPOR3, ARHGEF10, DHCR7, FOXI2, ESR2, PCDHB15, SGMS1, PTH2, LTB, SORCS2, APLP1, SOX7, CTNNA3, DNASE1, EFEMP1, KANK1, SEZ6, ZIC2, AARS2, SLCO3A1, LRATD2, GIMAP4, FLVCR2, ELK3, TEDC1, CLEC3B, SOD3, LPCAT1, HAUS4, DMRT3, MACROH2A2

Column: aging-16-206184-s003.xls-Supplementary_Table_4-Unnamed_2
Genes (140): PRKG1, SLCO2B1, ZNF100, CILP2, ATP13A1, KANK1, TRIM10, DST, RFX1, NPAS4, HEY2, ATP13A2, SORBS1, SLC12A5, C3orf18, AQP5, FOXD3, GAK, ERBIN, CSNK1D, PTPRE, CALCOCO2, EFNA1, ATP5ME, HSF4, SERPINE2, ERMAP, RPP25, KRT80, TUBG2, DLX2, CUX2, TRIM59, TTLL8, CGNL1, NRIP3, RPL6, MAST1, ABCC1, DNAH17, APRT, AMER3, DYNC1H1, IL6R, SSH1, RORB, BNC1, TNK2, MVB12B, CHERP, FEM1C, RAB4A, ROBO1, PDGFB, ME3, C2CD4C, EXT1, FKBP5, KCNN3, SEMA4B, SLC66A2, HIVEP3, P2RY6, TTC31, SPG11, LSS, ESCO1, SHANK2, ITPA, HSPA2, ARRB1, SPG7, RAP1GAP, OTX1, ZFAND4, DOC2A, RAI1, MON1A, SLC44A2, GPR3, RCCD1, SLC22A4, ZNF518B, CTDSPL, ANKRD11, ELK3, APC2, ZKSCAN7, BCO1, SNRPB, RAP1GAP2, HRH3, KLF14, JCAD, MEAK7, TBC1D23, CREB5, PDE4C, SALL3, OPRM1, ADRB1, BMP8A, AARS2, SORT1, MAGI1, DRC7, SRSF7, NRTN, PDE4B, ZNF549, CCN5, TEC, C5orf24, CA7, IKZF3, TENT5B, PARN, CDH11, SLC43A2, KDF1, SPIDR, RHBG, NCOR2, TSPAN9, LETMD1, PHF11, LDHA, ELL2, STK32C, ABI1, CPXM2, H2AC11, AP2A2, QTRT1, AQP4, NT5DC2, FAM24A, CKLF, NODAL, ME1

Column: aging-16-206184-s003.xls-Supplementary_Table_6-Unnamed_2
Genes (110): FAM24A, NRIP3, ZHX2, ERBIN, IL18BP, CCDC33, DENND2B, ZNF177, RAC1, HES5, ZNF8, BNC1, MAGI3, C5orf24, ARRB1, KCNS1, ANKRD11, APRT, JCAD, CCP110, GPR3, PTPRN2, ROBO1, KRT80, MLNR, GRN, LPCAT1, ARC, CPZ, SYNGAP1, VAX1, AMER3, CSNK1D, GFI1, GPR78, ST3GAL4, RHBDL1, BTBD3, STOML1, DUSP29, CLU, CFAP90, NPTXR, LRP1, SLC41A1, RFX1, AVPR1A, TENT5B, PDGFA, RAB4A, CHGA, H4C12, PRRC2B, NODAL, CSNK2B, FOXB1, SPMIP8, CCL28, KCNN3, SGK1, CBX7, NELFA, C3orf18, TBR1, IKZF3, RAI1, DHRS12, ARHGEF4, LDHA, HSF4, RPL6, CTDSPL, SPACDR, IFNGR2, LPAR3, H2AC11, TEC, MCFD2, PDK2, USP2, TCP11L2, TRIM44, ZFR2, CSRNP1, AGFG1, TES, ACBD4, SLC44A2, BCO1, PER2, GALC, IRF3, H3C6, LDLRAD4, CNGA3, PTP4A1, FEM1C, RPA2, PLEKHG5, RORB, ZNF773, CCT4, NPAS4, PTPRN, CILP2, BRSK2, OPRM1, PIPOX, HOXA2, TRIM15

Column: aging-16-206184-s003.xls-Supplementary_Table_7-Unnamed_2
Genes (136): KCNN3, HAS1, EPHA10, RIC3, CARNS1, LYRM4, ARHGEF4, C3orf18, NUP42, TNS2, SNRPB, ZNF577, FEM1C, TDP1, CILP2, PTPRA, RAC1, TOMM40L, PHAX, ZNF177, TEC, CSNK1D, CSNK2B, ANKRD11, NODAL, RORB, PPT2, YJEFN3, CCL28, CCP110, HOXA2, CNGA3, NRL, DENND2B, TRIL, ZFR2, APRT, NRN1, FARP1, LRIG3, LDHA, GPR3, EMC9, CSNK1G2, GLI4, RAB4A, AVPR1A, RHBDL1, BNC1, C5orf24, H3C6, DNAJB6, MLNR, STOML1, S100A2, IFITM5, IKZF3, TRIM44, ROBO1, AGAP1, MAML1, NBPF3, CBX7, PTPRN, FBRSL1, GPR78, RPL7, IRF3, NPAS4, ERBIN, RUFY4, DHRS12, HSF4, IL17RD, FOXB1, IL18BP, H2AC11, SPMIP8, ZZEF1, ST3GAL4, CLU, NPTXR, LPAR3, SYNGAP1, PTPRN2, PRRC2B, SLC44A2, EXOSC6, CPZ, CUX1, AMER3, PIPOX, FAM24A, MMP13, DNAH17, PTP4A1, RPL6, AGFG1, ZNF773, RFX1, CYB561, CSRNP1, GRN, TENT5B, MNT, ZYG11A, DPY19L1, RAI1, CHGA, CTDSPL, TUBGCP5, MMEL1, CFAP90, JCAD, LIMCH1, CDH23, ZNF8, H4C12, BCO1, PDK2, PDGFA, LDLRAD4, SH3BP4, SLIT2, PLEKHG5, RPA2, CDH22, KCNS1, OPRM1, PLD6, ZHX2, TLX3, TES, USP2, CCT4, NKAPL

Column: aging-16-206184-s004.pdf-0-Gene_symbol
Genes (25): SPATA16, PPP1R3C, TLX1, PLEKHG5, ZMAT4, PRKG1, CACNB2, ARHGEF3, MYOZ3, MLLT11, ODF2L, SMOC2, MAD1L1, SLC6A6, GABBR1, RGL1, N4BP3, DAP, KCNC4, GLI3, SDK1, LAMC1, PTPRN2, IHO1, SORBS2

Column: aging-16-206184-s004.pdf-1-Unnamed_0
Genes (31): PLA2G2A, CDC6, BCL2, ATN1, GPR153, SLC30A2, TIPIN, DUOX1, MRPL52, SIGLEC9, ARF1, CNKSR1, SPACA6, KCNK18, KCNH1, CYP1A2, TARS3, VPS72, SRC, DNAH17, METRNL, KCTD3, FAM90A1, H2BC26, PTPN14, EDN3, PPP1R13L, PRDM10, MC1R, DEDD, MEGF11

Column: aging-16-206184-s004.pdf-2-ARHGEF4
Genes (33): SUCLG2, ATM, MCUR1, EPHB6, IGFBP3, GCLC, TRIM51, WDR35, DSCC1, ALK, EPHA1, MRFAP1L2, ERMARD, C7orf33, LCOR, LRRC43, JAM3, CHRND, SLC41A3, OR51G1, IDE, CRACR2A, RNF175, PCDHB11, PDIA4, ROCK2, VWF, MPC1, PCCB, BCL6, PPP1R14C, DRC1, GOLGA4

Column: aging-16-206184-s004.pdf-3-RASA3
Genes (21): TCF3, KDELR3, TNP2, ARFGAP3, CACNA1I, SULT2B1, MAST1, SLC27A1, UBL7, OTOP3, UBN1, ZNF222, ZNF573, SLC7A5, COASY, FAM171A2, PYY, SEC14L1, DCAF11, ERH, MIF
